Source: Rummagene, which extracts columns of genes from supplementary tables. Genes are given as human symbols even where the study used another organism, and not in the table's order.

Genes (489): ABLIM1, ACAA2, ACADM, ACADVL, ACAT1, ACO2, ACOT1, ACOT2, ACSL1, ACTA1, ACTA2, ACTB, ACTC1, ACTG1, ACTN1, ACTN2, ADGRG4, ADH1C, ADPRHL1, AEBP1, AGR2, AHNAK, AIFM1, AK1, AK2, AK3, AKR1B1, AKR1B10, AKR1B15, ALB, ALDH1A1, ALDH2, ALDH3A1, ALDH4A1, ALDH5A1, ALDOA, ALDOC, AMBP, ANG, ANKRD2, ANKRD62, ANXA10, ANXA2, ANXA4, ANXA5, APCS, APOA1, APOA4, APOE, APOO, ARG1, ATP1A1, ATP2A2, ATP4A, ATP5F1A, ATP5F1B, ATP5F1C, ATP5F1D, ATP5F1E, ATP5ME, ATP5MG, ATP5PB, ATP5PD, ATP5PF, ATP5PO, C1QA, C1QC, C1QTNF5, C3, C9, CA2, CALM3, CALML5, CALR, CAPG, CAPZA2, CASQ2, CAT, CAV1, CAVIN1, CD36, CDH1, CDH13, CDH2, CFH, CHCHD3, CKB, CKM, CKMT2, CLU, CNN1, COL14A1, COL1A2, COL3A1, COL4A1, COL4A2, COL4A3, COL5A2, COL6A1, COL6A2, COL6A3, COQ9, CORO1B, COX4I1, COX5A, COX5B, COX6B1, COX6C, COXFA4, CPT1B, CPT2, CRAT, CRP, CRYAB, CRYM, CS, CSRP3, CTSB, CTSD, CXCL12, CXCL13, CYB5R3, CYC1, CYCS, DCD, DCXR, DECR1, DEFA3, DENND5B, DES, DGLUCY, DLAT, DLD, DLST, DPT, DSC1, DSG1, DSP, DYNC1H1, ECHS1, ECI1, EEF1A1, EEF1A2, EEF2, EHD2, EIF4A1, EIF4A2, EMILIN1, ENO1, ENO3, EPX, ETFA, ETFB, ETFDH, EZR, FABP3, FBLN1, FBN1, FBN2, FGB, FGG, FH, FHL2, FLG, FLG2, FLNA, FLNC, FN1, GANAB, GAPDH, GARIN4, GAST, GATD3, GLUD1, GNB1, GNB2, GNB4, GOT1, GOT2, GPD1L, GPI, GREM2, GSN, GSTP1, H1-0, H1-4, H1-5, H2AC12, H2AC14, H2AC20, H2AC6, H2AJ, H2AZ1, H2AZ2, H2BC12, H2BC13, H2BC14, H2BC15, H2BC18, H2BC5, H2BC9, HADH, HADHA, HADHB, HAGH, HBB, HBD, HK1, HMGCS2, HNRNPA1, HNRNPA2B1, HNRNPC, HNRNPF, HNRNPH2, HNRNPM, HP, HRC, HRNR, HSDL2, HSP90AB1, HSP90B1, HSPA5, HSPA6, HSPA8, HSPA9, HSPB1, HSPB6, HSPB7, HSPD1, HSPE1, HSPG2, IDH2, IDH3A, IDH3B, IMMT, INA, JCHAIN, JUP, KPLCE, KPRP, KRT1, KRT10, KRT14, KRT15, KRT16, KRT17, KRT18, KRT19, KRT2, KRT27, KRT5, KRT6A, KRT6B, KRT8, KRT9, LAMA2, LAMB2, LAMC1, LAMP2, LBP, LDB3, LDHB, LGALS1, LGALS9, LGALS9B, LMNA, LMNB1, LMNB2, LTF, LUM, LYZ, MAOA, MAOB, MB, MDH1, MDH2, MDK, MFAP2, MFAP5, MGST3, MSL1, MSN, MYBPC3, MYH1, MYH13, MYH15, MYH3, MYH6, MYH7, MYH9, MYL2, MYL3, MYL4, MYL5, MYL6, MYL9, MYOC, MYOM1, MYOM3, MYOZ2, NDUFA10, NDUFA11, NDUFA12, NDUFA13, NDUFA2, NDUFA5, NDUFA9, NDUFB10, NDUFB11, NDUFB2, NDUFB4, NDUFB6, NDUFB7, NDUFB8, NDUFB9, NDUFS2, NDUFS5, NDUFS6, NDUFS7, NDUFV1, NDUFV2, NEBL, NID1, NID2, NIPSNAP2, NME1, NME2, NNT, NPM1, NTN1, NUCLEOLIN, OBSCN, OGDH, ORM2, OXCT1, P4HB, PCMT1, PDHA1, PDHB, PDHX, PDIA3, PDK4, PDLIM1, PDLIM5, PEBP1, PFKM, PGA3, PGA4, PGA5, PGAM1, PGC, PGK1, PGK2, PGM1, PHB1, PHB2, PKM, PKP1, PKP2, PLA2G2E, PLEC, PLN, POSTN, PPIB, PPM1A, PPM1B, PRDX1, PRDX2, PRDX3, PRDX6, PSMA1, PSMA4, PSMB6, PTPN1, PYGB, PYGM, QSOX1, RAB10, RAB15, RAB1B, RAB33B, RAB39A, RAB6A, RAB6B, RPL13, RPL15, RPL18, RPL19, RPL3, RPL31, RPL34, RPL4, RPL6, RPL7, RPL8, RPN1, RPS14, RPS27A, RPS3, RPS4X, RPS4Y2, RPS6, RPSA, RRBP1, S100A6, S100A9, S100P, SAMM50, SDHA, SDHB, SELENBP1, SERPINA1, SERPINA3, SFPQ, SLC25A11, SLC25A12, SLC25A4, SLC4A2, SMYD1, SNRPD3, SNTA1, SORBS1, SORBS2, SPON1, SPRR1A, SPRR1B, SPTAN1, SPTBN1, SRL, SRPX, SUCLA2, SUCLG1, SUCLG2, SUPT6H, SYNCRIP, TAGLN, TAGLN2, TALDO1, TENM3, TFF1, TFF2, TGFBI, TGM2, TGM3, TIMP3, TINAGL1, TLN1, TMEM109, TNC, TNNC1, TNNI3, TNNT2, TPI1, TPM1, TPM2, TPM3, TPP1, TRAP1, TST, TTN, TTR, TUBA1B, TUBA1C, TUBB4B, TUFM, UBA1, UBA52, UBB, UBC, UQCRB, UQCRC1, UQCRC2, UQCRFS1, UQCRH, UQCRQ, UTS2, VCAN, VCL, VCP, VDAC1, VDAC2, VDAC3, VIM, VSIG1, VTN, WDR1, XIRP1, XKR9, YWHAZ
Column: 12014_2024_9500_MOESM3_ESM.xlsx-CRN-H-1_ATTR-S-11_FAIMS-Ensembl_Gene_ID

Genes (523): ABLIM1, ACAA2, ACADM, ACADVL, ACAT1, ACO2, ACOT1, ACOT2, ACSL1, ACTA1, ACTA2, ACTB, ACTC1, ACTG1, ACTN1, ACTN2, ACTN4, ADGRG4, ADH1C, ADPRHL1, AEBP1, AGR2, AHNAK, AIFM1, AK1, AK2, AK3, AKR1B1, AKR1B10, AKR1B15, ALB, ALDH1A1, ALDH2, ALDH3A1, ALDH4A1, ALDH5A1, ALDOA, ALDOC, AMBP, ANG, ANKRD2, ANKRD62, ANXA10, ANXA2, ANXA4, ANXA5, APCS, APOA1, APOA4, APOE, APOO, ARG1, ATP1A1, ATP2A2, ATP4A, ATP4B, ATP5F1A, ATP5F1B, ATP5F1C, ATP5F1D, ATP5F1E, ATP5IF1, ATP5ME, ATP5MG, ATP5PB, ATP5PD, ATP5PF, ATP5PO, B2M, C1QA, C1QC, C1QTNF5, C3, C9, CA2, CALM3, CALML5, CALR, CAPG, CAPZA2, CASQ2, CAT, CAV1, CAVIN1, CD36, CDH1, CDH13, CDH2, CFH, CHCHD3, CKB, CKM, CKMT2, CLU, CNN1, COL14A1, COL1A2, COL3A1, COL4A1, COL4A2, COL4A3, COL5A2, COL6A1, COL6A2, COL6A3, COQ9, CORO1B, COX4I1, COX5A, COX5B, COX6B1, COX6C, COXFA4, CPT1B, CPT2, CRAT, CRP, CRYAB, CRYM, CS, CSRP3, CTSB, CTSD, CXCL12, CXCL13, CYB5R3, CYC1, CYCS, DCD, DCXR, DECR1, DEFA3, DENND5B, DES, DGLUCY, DLAT, DLD, DLST, DPT, DSC1, DSG1, DSP, DYNC1H1, ECH1, ECHS1, ECI1, EEF1A1, EEF1A2, EEF1D, EEF2, EHD2, EIF4A1, EIF4A2, EMILIN1, ENO1, ENO3, EPX, ETFA, ETFB, ETFDH, EZR, FABP3, FBLN1, FBN1, FBN2, FGB, FGG, FH, FHL2, FLG, FLG2, FLNA, FLNC, FN1, GANAB, GAPDH, GARIN4, GAST, GATD3, GLUD1, GNB1, GNB2, GNB4, GOT1, GOT2, GPD1L, GPI, GREM1, GREM2, GSN, GSTP1, H1-0, H1-4, H1-5, H2AC12, H2AC14, H2AC20, H2AC6, H2AJ, H2AZ1, H2AZ2, H2BC12, H2BC13, H2BC14, H2BC15, H2BC18, H2BC5, H2BC9, H3-4, HADH, HADHA, HADHB, HAGH, HBB, HBD, HK1, HMGCS2, HNRNPA1, HNRNPA2B1, HNRNPC, HNRNPCL1, HNRNPCL2, HNRNPCL3, HNRNPF, HNRNPH1, HNRNPH2, HNRNPM, HNRNPR, HP, HRC, HRNR, HSDL2, HSP90AB1, HSP90B1, HSPA1B, HSPA5, HSPA6, HSPA8, HSPA9, HSPB1, HSPB6, HSPB7, HSPD1, HSPE1, HSPG2, HYOU1, IDH2, IDH3A, IDH3B, IMMT, INA, JCHAIN, JUP, KGD4, KPLCE, KPRP, KRT1, KRT10, KRT14, KRT15, KRT16, KRT17, KRT18, KRT19, KRT2, KRT20, KRT27, KRT5, KRT6A, KRT6B, KRT8, KRT9, LAMA2, LAMB2, LAMC1, LAMP2, LBP, LDB3, LDHA, LDHB, LGALS1, LGALS9, LGALS9B, LGALS9C, LMNA, LMNB1, LMNB2, LOC102724023, LTF, LUM, LYZ, MAOA, MAOB, MB, MDH1, MDH2, MDK, MFAP2, MFAP5, MGST3, MSL1, MSN, MT-ATP6, MT-CO2, MUC5AC, MYBPC3, MYH1, MYH11, MYH13, MYH15, MYH3, MYH6, MYH7, MYH9, MYL2, MYL3, MYL4, MYL5, MYL6, MYL9, MYOC, MYOM1, MYOM3, MYOZ2, NDUFA10, NDUFA11, NDUFA12, NDUFA13, NDUFA2, NDUFA5, NDUFA6, NDUFA9, NDUFB10, NDUFB11, NDUFB2, NDUFB4, NDUFB6, NDUFB7, NDUFB8, NDUFB9, NDUFS1, NDUFS2, NDUFS3, NDUFS5, NDUFS6, NDUFS7, NDUFV1, NDUFV2, NEBL, NID1, NID2, NIPSNAP2, NME1, NME2, NNT, NPM1, NTN1, NUCLEOLIN, OBSCN, OGDH, ORM1, ORM2, OXCT1, P4HB, PCMT1, PDHA1, PDHB, PDHX, PDIA3, PDK4, PDLIM1, PDLIM5, PEBP1, PFKM, PGA3, PGA4, PGA5, PGAM1, PGC, PGK1, PGK2, PGM1, PHB1, PHB2, PKM, PKP1, PKP2, PLA2G2E, PLEC, PLN, POSTN, PPIB, PPM1A, PPM1B, PRDX1, PRDX2, PRDX3, PRDX6, PRSS1, PSMA1, PSMA4, PSMB6, PTPN1, PYGB, PYGM, QSOX1, RAB10, RAB15, RAB1B, RAB33B, RAB39A, RAB6A, RAB6B, RPL13, RPL15, RPL18, RPL19, RPL3, RPL31, RPL34, RPL4, RPL6, RPL7, RPL7A, RPL8, RPN1, RPS14, RPS18, RPS27A, RPS3, RPS4X, RPS4Y2, RPS6, RPSA, RRBP1, S100A6, S100A9, S100P, SAMM50, SARS2, SDHA, SDHB, SELENBP1, SERPINA1, SERPINA3, SFPQ, SLC25A11, SLC25A12, SLC25A4, SLC4A2, SMYD1, SNRPD3, SNTA1, SORBS1, SORBS2, SPON1, SPRR1A, SPRR1B, SPTAN1, SPTBN1, SRL, SRPX, SUCLA2, SUCLG1, SUCLG2, SUPT6H, SYNCRIP, TAGLN, TAGLN2, TALDO1, TENM3, TFF1, TFF2, TGFBI, TGM2, TGM3, TIMP3, TINAGL1, TLN1, TMEM109, TNC, TNNC1, TNNI3, TNNT2, TPI1, TPM1, TPM2, TPM3, TPP1, TRAP1, TST, TTN, TTR, TUBA1B, TUBA1C, TUBB, TUBB4B, TUFM, UBA1, UBA52, UBB, UBC, UQCRB, UQCRC1, UQCRC2, UQCRFS1, UQCRH, UQCRQ, UTS2, VCAN, VCL, VCP, VDAC1, VDAC2, VDAC3, VIM, VSIG1, VTN, WDR1, XIRP1, XKR9, YWHAE, YWHAZ
Column: 12014_2024_9500_MOESM3_ESM.xlsx-CRN-H-1_ATTR-S-11_FAIMS-Gene_Symbol

Genes (899): AARS1, ABCB9, ABHD14B, ABLIM1, ACAA1, ACAA2, ACAD11, ACADM, ACADS, ACADSB, ACADVL, ACAT1, ACO1, ACO2, ACOT1, ACOT2, ACSF2, ACSF3, ACSL1, ACSL5, ACTA1, ACTA2, ACTB, ACTC1, ACTG1, ACTN1, ACTN2, ACTR10, ACTR2, ACTR3, ACY1, ADA, ADH1C, ADPRHL1, AGMAT, AGR2, AGRN, AHCY, AHCYL1, AHCYL2, AHNAK, AIFM1, AK1, AK2, AK3, AK4, AKR1A1, AKR1B10, AKR1C3, AKR1E2, AKR7A3, ALB, ALDH18A1, ALDH1A1, ALDH2, ALDH3A2, ALDH9A1, ALDOA, ALDOB, ALDOC, ALPI, AMBP, ANKRD12, ANKRD2, ANKRD30A, ANPEP, ANXA1, ANXA11, ANXA13, ANXA2, ANXA4, ANXA5, ANXA6, AOC1, AOC3, AP1G1, APCS, APEH, APEX1, APOA4, APOC3, APOE, APOL4, APOO, ARF1, ARF3, ARF4, ARF5, ARG1, ARHGDIA, ARL6IP5, ARPC3, ARPC4, ASL, ATP1A1, ATP1B1, ATP2A2, ATP5F1A, ATP5F1B, ATP5F1C, ATP5F1D, ATP5F1E, ATP5MC1, ATP5MC2, ATP5MC3, ATP5ME, ATP5MF, ATP5MG, ATP5MJ, ATP5PB, ATP5PD, ATP5PF, ATP5PO, ATP6V1A, ATP6V1B2, AZGP1, BAX, BDH2, BGN, BKGD, BLVRB, BRCC3, BSG, C1QC, C3, CA1, CA2, CADPS, CALD1, CALM3, CALML5, CALR, CAPN1, CAPZA1, CAPZA2, CAPZB, CASP1, CASQ2, CAT, CAV1, CAVIN1, CAVIN3, CBR1, CBR3, CCDC88C, CCK, CCT2, CCT3, CCT4, CCT6A, CCT8, CD36, CD44, CD59, CDCA8, CDH1, CDH13, CDH17, CDH2, CDHR2, CEACAM1, CENPE, CES2, CFL1, CHCHD2, CHCHD3, CILP, CKB, CKM, CKMT2, CLCA1, CLTC, CLU, CMA1, CMBL, CNDP2, CNN1, CNN3, COL11A1, COL12A1, COL18A1, COL1A2, COL4A1, COL4A2, COL4A3, COL5A1, COL5A2, COL6A1, COL6A2, COL6A3, COPA, COPB1, COPB2, COPG1, COQ8A, COQ9, CORO1A, CORO1B, CORO1C, COX4I1, COX5A, COX5B, COX6B1, COX6C, COX7C, COXFA4, CPA3, CPS1, CPT1A, CPT1B, CPT2, CRAT, CRIP1, CRP, CRYAB, CRYL1, CRYM, CRYZ, CS, CSRP1, CSRP3, CTNNA1, CTNNA3, CTNNB1, CTNND1, CTSB, CTSD, CTSE, CTSZ, CXCL12, CYB5B, CYB5R1, CYB5R3, CYC1, CYCS, CYP3A4, CYP3A5, CYP3A7, DAD1, DCD, DCXR, DDAH1, DDC, DDOST, DDX17, DDX3X, DECR1, DEFA3, DES, DGLUCY, DIABLO, DLAT, DLD, DLST, DMD, DNPEP, DNPH1, DPP4, DPP7, DPT, DPYSL2, DPYSL3, DSC1, DSG1, DSP, DSTN, DYNC1H1, ECHS1, ECI1, EEF1A1, EEF1A2, EEF2, EFHD2, EHD2, EIF4A1, EIF4A2, EIF4A3, EIF4H, EMILIN1, ENO1, ENO3, EPB41L3, EPCAM, EPHX2, EPPK1, EPX, ESD, ESF1, ETFA, ETFB, ETFDH, ETHE1, EZR, F9, FABP1, FABP2, FABP3, FABP4, FABP5, FAM171A2, FBN1, FBN2, FBP1, FDPS, FERMT2, FGA, FGB, FGG, FH, FHL1, FHL2, FIS1, FLG, FLG2, FLNA, FLNB, FLNC, FN1, FOLH1, FOXF1, FTH1, FTL, FUBP1, FUBP3, GALT, GANAB, GAPDH, GAST, GDI2, GFPT1, GGT5, GIP, GLG1, GLIPR2, GLRX, GLUD1, GMDS, GNA11, GNA12, GNA13, GNAI2, GNB1, GNG12, GOLM1, GORASP2, GOT1, GOT2, GPA33, GPD1, GPD1L, GPD2, GPI, GRHPR, GSN, GSTA1, GSTA2, GSTK1, GSTP1, H1-0, H1-10, H1-2, H1-4, H1-5, H2AC12, H2AC14, H2AC20, H2AC21, H2AC6, H2AC7, H2AJ, H2AX, H2AZ1, H2AZ2, H2BC11, H2BC12, H2BC13, H2BC14, H2BC15, H2BC17, H2BC18, H2BC21, H2BC3, H2BC5, H2BC9, H3-7, HADH, HADHA, HADHB, HARS1, HARS2, HBB, HBD, HDGF, HDHD3, HDLBP, HEBP1, HECTD3, HIBADH, HK1, HLA-A, HLA-B, HLA-C, HLA-DRB5, HMGA1, HMGB1, HMGCS2, HMGN1, HMGN2, HNRNPA0, HNRNPA1, HNRNPA2B1, HNRNPA3, HNRNPC, HNRNPD, HNRNPK, HNRNPM, HNRNPU, HP, HPGD, HPSE2, HPX, HRC, HRNR, HSD17B10, HSD17B2, HSDL2, HSP90AA1, HSP90AB1, HSP90B1, HSPA5, HSPA6, HSPA8, HSPA9, HSPB1, HSPB6, HSPB7, HSPD1, HSPE1, HSPG2, IDH1, IDH2, IDH3A, IDH3B, ILK, IMMT, IQGAP1, IST1, ITGA6, ITLN1, ITLN2, JCHAIN, JPT1, JUP, KANK2, KAT7, KDM5B, KDM5C, KDM5D, KHDRBS1, KHSRP, KPRP, KRT1, KRT10, KRT13, KRT14, KRT16, KRT17, KRT18, KRT19, KRT2, KRT5, KRT6A, KRT6C, KRT73, KRT74, KRT78, KRT8, KRT9, LAMA2, LAMA5, LAMB2, LAMC1, LAMP1, LAP3, LASP1, LCP1, LDB3, LDHB, LGALS1, LGALS3, LIMA1, LMAN1, LMNA, LMNB1, LMNB2, LMO7, LMOD1, LPP, LRP8, LRPPRC, LUM, LYZ, MACROH2A1, MAOA, MAOB, MAT2A, MATR3, MB, MCAM, MDH1, MDH2, MEP1A, MFAP2, MFAP5, MGP, MGST3, MICOS10, MISP, MPST, MRGPRF, MRPL19, MSN, MTCH1, MTDH, MTTP, MVP, MYADM, MYBPC3, MYH1, MYH13, MYH14, MYH3, MYH6, MYH7, MYH9, MYL12A, MYL12B, MYL2, MYL3, MYL4, MYL5, MYL6, MYL9, MYLK, MYO1A, MYO1C, MYO1D, MYO6, MYO7B, MYOM1, MYOM3, MYOZ2, MZB1, NDEL1, NDRG1, NDUFA10, NDUFA13, NDUFA5, NDUFA8, NDUFA9, NDUFB10, NDUFB11, NDUFB4, NDUFB6, NDUFB9, NDUFS2, NDUFS5, NDUFS6, NDUFS7, NDUFS8, NDUFV1, NDUFV2, NEBL, NHERF1, NID1, NID2, NIPSNAP1, NIPSNAP2, NME2, NNT, NONO, NPC2, NPM1, NUCB1, NUCLEOLIN, OAT, ODF2L, OGDH, OGN, OTC, OXCT1, OXSR1, P4HB, PAK1, PALLD, PARK7, PBLD, PCBP1, PCSK1N, PCYT1A, PCYT1B, PCYT2, PDCD6IP, PDHA1, PDHB, PDHX, PDIA3, PDIA4, PDIA6, PDK4, PDLIM1, PDLIM3, PDLIM5, PDLIM7, PEBP1, PEPD, PFKL, PFN1, PGAM1, PGAM2, PGC, PGD, PGK1, PGM1, PGM2, PGRMC1, PGRMC2, PHB1, PHB2, PIGR, PIP, PKM, PKP2, PKP3, PLEC, PLIN3, PLN, PLS1, PMFBP1, PNP, POTEE, PPA1, PPIA, PPIB, PRDX1, PRDX2, PRDX3, PRDX5, PRDX6, PRELP, PRKAR2A, PRKCSH, PSMA2, PSMA3, PSMB1, PSMD2, PTBP1, PTGR3, PTPN1, PURA, PYGB, RAB10, RAB15, RAB1A, RAB1B, RAB33B, RAB39A, RAB5C, RAB6A, RAB6B, RACK1, RAD23B, RAP1A, RAP1B, RASGRP4, RBP2, REEP6, REG3A, REG4, RNASE3, RPL10A, RPL10L, RPL11, RPL12, RPL13, RPL13A, RPL15, RPL18, RPL18A, RPL19, RPL22, RPL24, RPL26, RPL27, RPL27A, RPL29, RPL3, RPL30, RPL34, RPL35, RPL36, RPL36A, RPL36AL, RPL3L, RPL4, RPL6, RPL7, RPL8, RPLP0, RPLP2, RPN1, RPS10, RPS14, RPS15A, RPS19, RPS2, RPS20, RPS24, RPS26, RPS27A, RPS28, RPS3, RPS3A, RPS4X, RPS5, RPS6, RPS8, RPSA, RRBP1, RTN4, S100A10, S100A11, S100A6, S100A8, S100P, SAR1B, SARNP, SBDS, SBSN, SCG2, SDHA, SDHB, SEC31A, SEC61A1, SELENBP1, SEPTIN7, SERBP1, SERPINA1, SERPINA3, SERPINB1, SERPINB6, SERPINH1, SF1, SFN, SFPQ, SH3BGRL3, SHMT2, SI, SLC25A11, SLC25A12, SLC25A13, SLC25A3, SLC25A4, SLC25A5, SLC25A6, SLC27A4, SLC5A1, SLMAP, SMIM24, SMYD1, SND1, SORBS1, SORBS2, SPP2, SPR, SPRR2A, SPRR2B, SPRR2D, SPRR2E, SPRR2F, SPRR2G, SPTAN1, SPTBN1, SRI, SRL, SRSF1, SRSF2, SRSF4, SRSF5, SRSF6, SRSF7, SRSF8, SRSF9, SST, STIP1, STOM, STOML2, SUCLA2, SUCLG1, SUCLG2, SULT1A4, SUMO2, SUMO3, SYNPO2, SYPL1, TAGLN, TAGLN2, TCAP, TCP1, TDP2, TENM3, TF, TFF2, TGFBI, TGM2, TINAGL1, TKFC, TKT, TLN1, TMED10, TMED4, TMED9, TMEM109, TMEM33, TMOD1, TMPO, TMPRSS15, TMT1A, TMT1B, TMX1, TNC, TNNC1, TNNI1, TNNI3, TNNI3K, TNNT2, TNS1, TPD52, TPI1, TPM1, TPM2, TPM3, TPM4, TPP1, TPSAB1, TRAP1, TRIM33, TRO, TSPAN8, TSPO, TST, TTN, TUBA1A, TUBA1B, TUBA1C, TUBA4A, TUBA4B, TUBB4B, TUFM, TXNDC17, TXNDC5, UBA1, UBA52, UBB, UBC, UBE2N, UBQLN1, UBQLN4, UGDH, UGT2B17, UQCRB, UQCRC1, UQCRC2, UQCRFS1, UQCRH, UQCRQ, URB1, USP9X, UTS2, VASP, VCL, VCP, VDAC1, VDAC2, VIL1, VIM, VPS18, VPS26A, VPS35, VTN, WDR1, WNT2B, XRCC5, XRCC6, YBX1, YWHAB, YWHAG, YWHAQ, YWHAZ
Column: 12014_2024_9500_MOESM3_ESM.xlsx-CRN-H-1_ALL-I-3_NoFAIMS-Ensembl_Gene_ID

Genes (962): AARS1, ABCB9, ABHD14B, ABLIM1, ACAA1, ACAA2, ACAD11, ACADM, ACADS, ACADSB, ACADVL, ACAT1, ACO1, ACO2, ACOT1, ACOT2, ACSF2, ACSF3, ACSL1, ACSL5, ACTA1, ACTA2, ACTB, ACTC1, ACTG1, ACTN1, ACTN2, ACTN4, ACTR10, ACTR2, ACTR3, ACY1, ADA, ADH1C, ADPRHL1, AGMAT, AGR2, AGRN, AHCY, AHCYL1, AHCYL2, AHNAK, AIFM1, AK1, AK2, AK3, AK4, AKR1A1, AKR1B10, AKR1C3, AKR1E2, AKR7A3, ALB, ALDH18A1, ALDH1A1, ALDH2, ALDH3A2, ALDH9A1, ALDOA, ALDOB, ALDOC, ALPI, ALYREF, AMBP, ANKRD12, ANKRD2, ANKRD30A, ANKS4B, ANPEP, ANXA1, ANXA11, ANXA13, ANXA2, ANXA4, ANXA5, ANXA6, AOC1, AOC3, AP1G1, APCS, APEH, APEX1, APOA4, APOC3, APOE, APOL4, APOO, ARF1, ARF3, ARF4, ARF5, ARG1, ARHGDIA, ARL6IP5, ARPC3, ARPC4, ASL, ATP1A1, ATP1B1, ATP2A2, ATP5F1A, ATP5F1B, ATP5F1C, ATP5F1D, ATP5F1E, ATP5IF1, ATP5MC1, ATP5MC2, ATP5MC3, ATP5ME, ATP5MF, ATP5MG, ATP5MJ, ATP5PB, ATP5PD, ATP5PF, ATP5PO, ATP6V1A, ATP6V1B2, AZGP1, B2M, BAX, BDH2, BGN, BKGD, BLVRB, BRCC3, BSG, C1QC, C3, C4A, CA1, CA2, CADPS, CALD1, CALM3, CALML5, CALR, CAPN1, CAPZA1, CAPZA2, CAPZB, CASP1, CASQ2, CAT, CAV1, CAVIN1, CAVIN3, CBR1, CBR3, CCDC88C, CCK, CCT2, CCT3, CCT4, CCT6A, CCT8, CD36, CD44, CD59, CDCA8, CDH1, CDH13, CDH17, CDH2, CDHR2, CEACAM1, CENPE, CES2, CFL1, CHCHD2, CHCHD3, CHGA, CILP, CKB, CKM, CKMT2, CLCA1, CLIC1, CLTC, CLU, CMA1, CMBL, CNDP2, CNN1, CNN3, COL11A1, COL12A1, COL18A1, COL1A2, COL4A1, COL4A2, COL4A3, COL5A1, COL5A2, COL6A1, COL6A2, COL6A3, COPA, COPB1, COPB2, COPG1, COQ8A, COQ9, CORO1A, CORO1B, CORO1C, COX4I1, COX5A, COX5B, COX6B1, COX6C, COX7C, COXFA4, CPA3, CPS1, CPT1A, CPT1B, CPT2, CRAT, CRIP1, CRP, CRYAB, CRYL1, CRYM, CRYZ, CS, CSRP1, CSRP3, CTNNA1, CTNNA3, CTNNB1, CTNND1, CTSB, CTSD, CTSE, CTSZ, CXCL12, CYB5B, CYB5R1, CYB5R3, CYC1, CYCS, CYFIP1, CYP3A4, CYP3A5, CYP3A7, DAD1, DCD, DCXR, DDAH1, DDC, DDOST, DDX17, DDX39B, DDX3X, DECR1, DEFA3, DEFA5, DEFA6, DES, DGLUCY, DHRS11, DHRS4, DIABLO, DLAT, DLD, DLST, DMD, DNPEP, DNPH1, DPP4, DPP7, DPT, DPYSL2, DPYSL3, DSC1, DSG1, DSP, DSTN, DYNC1H1, ECH1, ECHS1, ECI1, EEF1A1, EEF1A2, EEF1D, EEF2, EFHD2, EHD2, EIF4A1, EIF4A2, EIF4A3, EIF4H, EMILIN1, ENO1, ENO3, EPB41L3, EPCAM, EPHX2, EPPK1, EPX, ESD, ESF1, ETFA, ETFB, ETFDH, ETHE1, EZR, F9, FABP1, FABP2, FABP3, FABP4, FABP5, FAM171A2, FBN1, FBN2, FBP1, FCGBP, FDPS, FERMT2, FGA, FGB, FGG, FH, FHL1, FHL2, FIS1, FLG, FLG2, FLNA, FLNB, FLNC, FN1, FOLH1, FOXF1, FTH1, FTL, FUBP1, FUBP3, GALT, GANAB, GAPDH, GAST, GDI2, GFPT1, GGT5, GIP, GLG1, GLIPR2, GLRX, GLUD1, GMDS, GNA11, GNA12, GNA13, GNAI2, GNB1, GNG12, GOLM1, GORASP2, GOT1, GOT2, GPA33, GPD1, GPD1L, GPD2, GPI, GRHPR, GSN, GSTA1, GSTA2, GSTK1, GSTP1, H1-0, H1-10, H1-2, H1-4, H1-5, H2AC12, H2AC14, H2AC20, H2AC21, H2AC25, H2AC6, H2AC7, H2AJ, H2AX, H2AZ1, H2AZ2, H2BC11, H2BC12, H2BC13, H2BC14, H2BC15, H2BC17, H2BC18, H2BC21, H2BC3, H2BC5, H2BC9, H3-7, HADH, HADHA, HADHB, HARS1, HARS2, HBB, HBD, HDGF, HDHD3, HDLBP, HEBP1, HECTD3, HIBADH, HK1, HLA-A, HLA-B, HLA-C, HLA-DRA, HLA-DRB3, HLA-DRB5, HMGA1, HMGB1, HMGCS2, HMGN1, HMGN2, HNRNPA0, HNRNPA1, HNRNPA2B1, HNRNPA3, HNRNPC, HNRNPD, HNRNPH1, HNRNPK, HNRNPM, HNRNPR, HNRNPU, HP, HPGD, HPSE2, HPX, HRC, HRNR, HSD17B10, HSD17B2, HSDL2, HSP90AA1, HSP90AB1, HSP90B1, HSPA1B, HSPA5, HSPA6, HSPA8, HSPA9, HSPB1, HSPB6, HSPB7, HSPD1, HSPE1, HSPG2, HYOU1, IDH1, IDH2, IDH3A, IDH3B, ILK, IMMT, IQGAP1, IST1, ITGA6, ITLN1, ITLN2, JCHAIN, JPT1, JUP, KANK2, KAT7, KDM5B, KDM5C, KDM5D, KHDRBS1, KHSRP, KPRP, KRT1, KRT10, KRT13, KRT14, KRT16, KRT17, KRT18, KRT19, KRT2, KRT20, KRT5, KRT6A, KRT6C, KRT73, KRT74, KRT78, KRT8, KRT9, LAMA2, LAMA5, LAMB2, LAMC1, LAMP1, LAP3, LASP1, LCP1, LDB3, LDHA, LDHB, LGALS1, LGALS3, LGALS4, LIMA1, LMAN1, LMNA, LMNB1, LMNB2, LMO7, LMOD1, LPP, LRP8, LRPPRC, LUM, LYZ, MACROH2A1, MAOA, MAOB, MAT2A, MATR3, MB, MCAM, MDH1, MDH2, MEP1A, MFAP2, MFAP5, MGAM2, MGP, MGST3, MICOS10, MISP, MPST, MRGPRF, MRPL19, MSN, MT-CO2, MT-CO3, MT-ND4, MTCH1, MTDH, MTTP, MUC2, MUC5AC, MUC6, MVP, MYADM, MYBPC3, MYH1, MYH11, MYH13, MYH14, MYH3, MYH6, MYH7, MYH9, MYL12A, MYL12B, MYL2, MYL3, MYL4, MYL5, MYL6, MYL9, MYLK, MYO1A, MYO1C, MYO1D, MYO6, MYO7B, MYOM1, MYOM3, MYOZ2, MZB1, NAPRT, NDE1, NDEL1, NDRG1, NDUFA10, NDUFA13, NDUFA5, NDUFA6, NDUFA8, NDUFA9, NDUFB10, NDUFB11, NDUFB4, NDUFB6, NDUFB9, NDUFS1, NDUFS2, NDUFS3, NDUFS5, NDUFS6, NDUFS7, NDUFS8, NDUFV1, NDUFV2, NEBL, NHERF1, NID1, NID2, NIPSNAP1, NIPSNAP2, NME2, NNT, NONO, NPC2, NPM1, NUCB1, NUCLEOLIN, OAT, ODF2L, OGDH, OGN, ORM1, OTC, OXCT1, OXSR1, P4HB, PAK1, PALLD, PARK7, PBLD, PCBP1, PCK2, PCSK1N, PCYT1A, PCYT1B, PCYT2, PDCD6IP, PDHA1, PDHB, PDHX, PDIA3, PDIA4, PDIA6, PDK4, PDLIM1, PDLIM3, PDLIM5, PDLIM7, PEBP1, PEPD, PFKL, PFN1, PGAM1, PGAM2, PGC, PGD, PGK1, PGM1, PGM2, PGRMC1, PGRMC2, PHB1, PHB2, PIGR, PIP, PKM, PKP2, PKP3, PLEC, PLIN3, PLN, PLS1, PMFBP1, PNP, POTEE, PPA1, PPIA, PPIB, PRDX1, PRDX2, PRDX3, PRDX5, PRDX6, PRELP, PRKAR2A, PRKCSH, PRNP, PRSS1, PSMA2, PSMA3, PSMB1, PSMB8, PSMB9, PSMD2, PSME1, PSME2, PTBP1, PTGR3, PTPN1, PURA, PYGB, RAB10, RAB15, RAB1A, RAB1B, RAB33B, RAB39A, RAB5C, RAB6A, RAB6B, RACK1, RAD23B, RAP1A, RAP1B, RASGRP4, RBP2, REEP6, REG3A, REG4, RNASE3, RNH1, RPL10A, RPL10L, RPL11, RPL12, RPL13, RPL13A, RPL15, RPL18, RPL18A, RPL19, RPL22, RPL24, RPL26, RPL27, RPL27A, RPL29, RPL3, RPL30, RPL34, RPL35, RPL36, RPL36A, RPL36AL, RPL3L, RPL4, RPL6, RPL7, RPL7A, RPL8, RPLP0, RPLP2, RPN1, RPS10, RPS14, RPS15A, RPS18, RPS19, RPS2, RPS20, RPS24, RPS25, RPS26, RPS27A, RPS28, RPS3, RPS3A, RPS4X, RPS5, RPS6, RPS8, RPS9, RPSA, RRBP1, RTN4, S100A10, S100A11, S100A6, S100A8, S100P, SAR1B, SARNP, SARS2, SBDS, SBSN, SCG2, SDHA, SDHB, SEC31A, SEC61A1, SELENBP1, SEPTIN7, SERBP1, SERPINA1, SERPINA3, SERPINB1, SERPINB6, SERPINH1, SF1, SFN, SFPQ, SH3BGRL3, SHMT1, SHMT2, SI, SLC25A11, SLC25A12, SLC25A13, SLC25A3, SLC25A4, SLC25A5, SLC25A6, SLC27A4, SLC5A1, SLMAP, SMIM24, SMYD1, SND1, SOD2, SORBS1, SORBS2, SPP2, SPR, SPRR2A, SPRR2B, SPRR2D, SPRR2E, SPRR2F, SPRR2G, SPTAN1, SPTBN1, SRI, SRL, SRSF1, SRSF2, SRSF4, SRSF5, SRSF6, SRSF7, SRSF8, SRSF9, SSBP1, SST, STIP1, STOM, STOML2, SUCLA2, SUCLG1, SUCLG2, SULT1A4, SUMO2, SUMO3, SURF4, SYNPO2, SYPL1, TAGLN, TAGLN2, TAP2, TCAP, TCP1, TDP2, TENM3, TF, TFF2, TGFBI, TGM2, TINAGL1, TKFC, TKT, TLN1, TMED10, TMED4, TMED9, TMEM109, TMEM33, TMOD1, TMPO, TMPRSS15, TMT1A, TMT1B, TMX1, TNC, TNNC1, TNNI1, TNNI3, TNNI3K, TNNT2, TNS1, TPD52, TPI1, TPM1, TPM2, TPM3, TPM4, TPP1, TPSAB1, TRAP1, TRIM33, TRO, TSPAN8, TSPO, TST, TTN, TUBA1A, TUBA1B, TUBA1C, TUBA4A, TUBA4B, TUBB, TUBB4B, TUFM, TXNDC17, TXNDC5, UBA1, UBA52, UBB, UBC, UBE2N, UBE2NL, UBQLN1, UBQLN4, UGDH, UGT2B17, UQCRB, UQCRC1, UQCRC2, UQCRFS1, UQCRH, UQCRQ, URB1, USP9X, UTS2, VASP, VCL, VCP, VDAC1, VDAC2, VIL1, VIM, VPS18, VPS26A, VPS35, VTN, VWA7, WDR1, WNT2B, XRCC5, XRCC6, YBX1, YWHAB, YWHAE, YWHAG, YWHAQ, YWHAZ
Column: 12014_2024_9500_MOESM3_ESM.xlsx-CRN-H-1_ALL-I-3_NoFAIMS-Gene_Symbol

Genes (754): ABHD11, ABLIM1, ACAA1, ACAA2, ACADM, ACADS, ACADVL, ACAT1, ACO2, ACOT1, ACOT2, ACSL1, ACSL5, ACSS1, ACTA1, ACTA2, ACTB, ACTBL2, ACTC1, ACTG1, ACTN1, ACTN2, ACTR3, ADA, ADGRG4, ADH1C, ADPRHL1, AGR2, AGR3, AHCYL1, AHCYL2, AHNAK, AIFM1, AK1, AK2, AK3, AKR1A1, AKR1B1, AKR1B10, AKR1C3, AKR1D1, ALB, ALDH18A1, ALDH1A1, ALDH2, ALDH4A1, ALDH5A1, ALDOA, ALDOB, ALDOC, ALPI, AMBP, ANKRD2, ANKRD62, ANP32A, ANPEP, ANXA1, ANXA10, ANXA11, ANXA13, ANXA2, ANXA4, ANXA5, ANXA6, AOC1, AOC3, APCS, APOA1, APOA4, APOC3, APOE, APOO, ARF1, ARF3, ARF4, ARL6IP5, ARPC3, ARPC4, ASAP2, ASPN, ASS1, ATM, ATP12A, ATP1A1, ATP2A2, ATP5F1A, ATP5F1B, ATP5F1C, ATP5F1D, ATP5F1E, ATP5ME, ATP5MG, ATP5PB, ATP5PD, ATP5PF, ATP5PO, BDH2, CA1, CA2, CALD1, CALM3, CALML5, CALR, CAP1, CAPG, CAPN1, CAPN5, CAPNS1, CAPZA1, CAPZA2, CASQ2, CAT, CAV1, CAVIN1, CBR1, CBR3, CCAR2, CCDC6, CCDC88A, CCT3, CCT6A, CCT8, CD36, CD44, CD59, CD99, CDH13, CDH17, CDH2, CDHR2, CES2, CFL1, CHCHD2, CHCHD3, CHP1, CKB, CKM, CKMT2, CLCA1, CLTC, CLU, CMA1, CMBL, CMPK1, CNDP2, CNN1, COL14A1, COL1A2, COL3A1, COL4A1, COL4A2, COL4A3, COL5A2, COL6A1, COL6A2, COL6A3, COPA, COPB2, COQ9, CORO1B, COTL1, COX4I1, COX5A, COX5B, COX6B1, COX6C, COX7A2, COXFA4, CPA3, CPS1, CPT1A, CPT1B, CPT2, CRAT, CRP, CRYAB, CRYM, CRYZ, CS, CSNK2A1, CSNK2A3, CSRP1, CSRP3, CTNND1, CTSB, CTSD, CTSZ, CXCL12, CYB5A, CYB5R3, CYBRD1, CYC1, CYCS, CYP3A4, CYP3A5, CYP3A7, DCD, DCXR, DDC, DDX39A, DECR1, DEFA3, DES, DGLUCY, DHX9, DLAT, DLD, DLST, DMD, DNPEP, DPT, DPYSL2, DSG1, DSP, DYNC1H1, ECHS1, ECI1, EEF1A1, EEF1A2, EEF2, EHD2, EIF2S1, EIF4A1, EIF4A2, EIF4H, EMILIN1, EML4, ENO1, ENO3, EPB41L3, EPCAM, EPHX1, EPHX2, EPRS1, EPS8L3, EPX, ERAP1, ETFA, ETFB, ETFDH, ETHE1, EZR, FABP1, FABP2, FABP3, FAM3C, FBN1, FBN2, FBP1, FGA, FGB, FGG, FH, FHL2, FLNA, FLNB, FLNC, FN1, FOXL3, FTL, GANAB, GAPDH, GARIN4, GAST, GATD3, GDI2, GFPT1, GFPT2, GIP, GLUD1, GMDS, GNA12, GNA13, GNAI1, GNAI2, GNAI3, GNAL, GNAO1, GNAS, GNAT1, GNAT2, GNAT3, GNB1, GNB2, GNB4, GNG12, GOLM1, GOT1, GOT2, GPA33, GPD1, GPD1L, GPI, GSN, GSTA1, GSTA2, GSTA3, GSTK1, GSTO1, GSTP1, H1-0, H1-10, H1-4, H1-5, H2AC1, H2AC12, H2AC14, H2AC20, H2AC6, H2AJ, H2AZ1, H2AZ2, H2BC11, H2BC12, H2BC13, H2BC14, H2BC15, H2BC17, H2BC18, H2BC21, H2BC3, H2BC5, H2BC9, HADH, HADHA, HADHB, HAGH, HBB, HBD, HDHD3, HEBP1, HK1, HKDC1, HLA-A, HLA-C, HLA-DRB5, HMGB1, HMGCS2, HNRNPA1, HNRNPA2B1, HNRNPA3, HNRNPC, HNRNPD, HNRNPDL, HNRNPF, HNRNPK, HNRNPM, HNRNPU, HP, HP1BP3, HPGD, HRC, HRNR, HSD17B10, HSD17B2, HSDL2, HSP90AA1, HSP90AB1, HSP90B1, HSPA5, HSPA6, HSPA8, HSPA9, HSPB1, HSPB6, HSPB7, HSPD1, HSPE1, HSPG2, IDH1, IDH2, IDH3A, IDH3B, IMMT, INA, IQGAP1, IQGAP2, ITLN1, ITSN2, JCHAIN, JUP, KPRP, KRT1, KRT10, KRT13, KRT14, KRT16, KRT17, KRT18, KRT19, KRT2, KRT27, KRT5, KRT6A, KRT8, KRT9, LAMA2, LAMA5, LAMB2, LAMC1, LAMP2, LAP3, LASP1, LDB3, LDHB, LGALS1, LGALS3, LIMA1, LMAN1, LMNA, LMNB1, LMNB2, LMO7, LUM, LYZ, MAOA, MAOB, MATR3, MB, MDH1, MDH2, MDK, MFAP5, MGST3, MISP, MPST, MSL1, MSN, MTDH, MTTP, MVP, MYADM, MYBPC3, MYH1, MYH13, MYH14, MYH15, MYH3, MYH6, MYH7, MYH9, MYL12A, MYL12B, MYL2, MYL3, MYL4, MYL5, MYL6, MYL9, MYLK, MYO1A, MYO1C, MYO1D, MYO7B, MYOM1, MYOM3, MYOZ2, NDRG1, NDUFA10, NDUFA11, NDUFA12, NDUFA13, NDUFA2, NDUFA5, NDUFA8, NDUFA9, NDUFB10, NDUFB11, NDUFB2, NDUFB4, NDUFB5, NDUFB6, NDUFB7, NDUFB8, NDUFB9, NDUFS2, NDUFS5, NDUFS6, NDUFS7, NDUFV1, NDUFV2, NEBL, NHERF1, NID1, NID2, NIPSNAP1, NIPSNAP2, NME1, NME2, NNT, NONO, NPM1, NUCB1, NUCLEOLIN, OAT, OBSCN, OGDH, OGN, ORM2, OTC, OXCT1, P4HB, PBLD, PCBP1, PCMT1, PCSK1N, PDCD4, PDHA1, PDHB, PDHX, PDIA3, PDIA4, PDIA6, PDK4, PDLIM1, PDLIM5, PDLIM7, PEBP1, PFKM, PFN1, PGAM1, PGD, PGK1, PGM1, PGM5, PGRMC1, PGRMC2, PHB1, PHB2, PIGR, PKM, PKP2, PLA2G2A, PLA2G2E, PLEC, PLEKHO1, PLIN3, PLN, PNP, POR, PPA1, PPIA, PPIB, PPM1A, PPM1B, PRDX1, PRDX2, PRDX3, PRDX6, PRKAR2A, PRPH, PRR36, PSAP, PSMA1, PSMA4, PSMA5, PSMB10, PSMC6, PTBP1, PTPN1, PTPN14, PYGB, PYGM, QARS1, RAB10, RAB14, RAB15, RAB1A, RAB1B, RAB33B, RAB39A, RAB5A, RAB5B, RAB5C, RAB6A, RAB6B, RABEP1, RAC1, RAC2, RAC3, RACK1, RAD23B, RAP1A, RAP1B, RBM3, RBP2, REEP6, REG3A, RET, RNPEP, RPL10A, RPL13, RPL15, RPL18, RPL19, RPL23, RPL24, RPL26, RPL27A, RPL3, RPL31, RPL34, RPL35, RPL36, RPL4, RPL6, RPL7, RPL8, RPN1, RPS10, RPS11, RPS13, RPS14, RPS16, RPS19, RPS2, RPS20, RPS21, RPS27A, RPS3, RPS3A, RPS4X, RPS5, RPS6, RPSA, RRBP1, RTN4, S100A11, S100A6, S100A9, SAMM50, SAR1B, SCG2, SDHA, SDHB, SEC23A, SELENBP1, SEPTIN7, SERPINA1, SERPINA3, SERPINB1, SERPINB6, SFN, SFPQ, SFXN1, SH3BGRL3, SI, SLC25A1, SLC25A11, SLC25A12, SLC25A3, SLC25A4, SLC4A1, SLC6A19, SMIM24, SMYD1, SNRPD3, SNTA1, SORBS1, SORBS2, SPP2, SPTAN1, SPTBN1, SRL, SRSF2, SRSF3, SRSF4, SRSF5, SRSF6, SRSF7, SRSF8, STIP1, STOM, STOML2, SUB1, SUCLA2, SUCLG1, SUCLG2, SULT1A1, SULT1A2, SULT1A4, SULT2A1, SUPT6H, SYNCRIP, SYNJ2BP, SYNPO2, TAGLN, TAGLN2, TALDO1, TCP1, TENM3, TFAM, TFF1, TFF2, TGM2, TGM3, TINAGL1, TKFC, TLN1, TM9SF4, TMEM109, TMEM205, TMPO, TNC, TNNC1, TNNI3, TNNT2, TPI1, TPM1, TPM2, TPM3, TPP1, TPSAB1, TRAP1, TSPAN8, TST, TTN, TUBA1B, TUBA1C, TUBA4A, TUBB4B, TUFM, TXNDC17, TXNDC5, TYMP, U2AF1, UBA1, UBA52, UBB, UBC, UGDH, UGT2B17, UQCRB, UQCRC1, UQCRC2, UQCRFS1, UQCRH, UQCRQ, UTS2, VAPA, VASP, VCL, VCP, VDAC1, VDAC2, VDAC3, VIL1, VIM, VTN, WDR1, XIRP1, XRCC6, YWHAB, YWHAZ
Column: 12014_2024_9500_MOESM3_ESM.xlsx-CRN-H-1_ALL-I-3_FAIMS-Ensembl_Gene_ID

Paper: PMC11223398 (part 3 of 4)
